Gene lists read by software from the paper's tables and supplementary files (Rummagene). Names were converted to human gene symbols, whatever the organism studied; row order is not kept.

Genes (1308): GSTM2, PLOD3, MDH2, CDH5, MIF, NDST1, OSCAR, CAT, TAC1, NDRG4, LUM, APMAP, MMRN1, HK1, ORM2, CLN5, CPQ, JCHAIN, SGCE, FRZB, SMOC1, LMLN, GOT2, GLB1, RGMA, RNASE4, EIF5A, SERPINA10, NUTF2, PTPRM, LSR, PSAT1, CA2, QSOX1, OTUB1, ANPEP, APOH, TKT, UNC5C, HBA1, CPVL, MERTK, EPHA7, ANXA5, GBA1, CPN2, LAYN, SERPINE1, COL21A1, COL28A1, LRP11, PSMA1, VAPA, TFRC, GRIA4, BACE1, ADGRB3, RTN4RL1, MRC2, EFEMP2, SEMA3B, EGFR, MANSC1, PPIC, ALDOC, SCUBE2, CA10, CAPG, ARSA, TRH, FANCM, CLUL1, GPX3, PTPRS, ADAM9, BMP1, LBP, NEFL, ACAN, MAN2A2, DDAH1, AGA, PZP, HSP90AB1, ENPP6, GCHFR, TTR, SEMA6B, GSTT1, FGB, HBB, PSMB3, ENOPH1, EPDR1, JAM2, GDI2, CPLX2, ENTPD6, KLKB1, LAIR1, A4GALT, CNTN4, LIPA, HPRT1, GRP, C3, ADIRF, PRRT3, SEMA6D, CHL1, GALNT5, PFN1, ADAM15, CHST7, FUCA2, SLITRK5, HSPA13, EXTL2, ENPP2, PALM, TGFBI, GRB2, MARCKS, CFL1, THY1, DKK3, SYNE3, AMPH, KIAA1549L, SERPINB6, PTPRK, CACNA2D1, PTPRG, QSOX2, NPY, LSAMP, ASPH, TMEM132A, NDRG3, PAPLN, RNASE6, NRP2, C4BPA, CARTPT, MEGF8, MLEC, SGSH, IGFBP3, WFIKKN2, C9, GRIA2, SERPINE2, FAM174A, CACNA2D2, SPARCL1, ISLR2, PCYOX1, OPCML, TAGLN, PLXDC1, SERPINI1, ERAP1, DSC2, LNPEP, GNS, ACTA2, C4B, TMEM132C, SDCBP, TF, TGOLN2, CNTN2, PLXNA1, ANGPTL1, SHBG, TMED4, MELTF, KLK10, JAM3, GPI, CFAP91, PTPRZ1, MSLN, ALDH1A1, DDR1, ACP1, SERPINF1, NETO2, VIM, THBS2, SYT11, ADAM22, SELENOS, FGA, PDXP, MDH1, STIP1, MAN1A1, SUMF2, PGLYRP2, IDH1, ADAMTS4, APOC1, FBLN5, NRXN3, RELN, TIMP2, PLD4, SH3BGRL3, ICAM5, THBS4, C1QB, C1QTNF5, NPPC, BLVRB, LAMA2, NME1, PDIA4, ARSG, THBS1, B3GNT8, ESD, CACHD1, MGAT2, C1QC, GALNT16, ICOSLG, HAPLN4, MBP, CFHR3, NICOL1, FREM2, ABI3BP, ITGB1, RTN4R, KDR, MMP14, NENF, CDH13, CHI3L1, ADAM11, ATP6AP1, S100A8, SCG2, KRT82, FAT2, ADAMTS8, DNASE2, ZP2, RMDN3, GFRA1, CORO1A, SEC23IP, TPT1, DAG1, GDA, SCG5, TIMP1, KIF5A, CCER2, SECTM1, NIF3L1, HBD, TNC, RIDA, TPPP3, DTD1, COL2A1, PVR, CD109, HLA-DRB1, ESM1, TAC3, NOTCH3, FETUB, GPR180, NPDC1, MSN, IL6ST, PARK7, ROBO2, KLK7, B2M, ACTBL2, HAGH, PVALB, CDH15, ICAM1, NRXN2, TMEM130, PI16, CBLN3, ARHGAP36, KLK11, QPCT, MAN1A2, C11orf87, PPIA, CNDP1, YWHAB, KRT9, CUTA, CP, PPP1R7, CBR1, VGF, SIRPB1, CCDC126, SAA1, CPE, NXPH1, LTBP4, IMPA1, NXPH3, CDH2, B4GALT1, MGAT3, TIE1, CTSC, MAPT, AMY2A, CTSD, HS6ST3, CA1, ABHD14B, IGFALS, MAP1LC3A, ESAM, SERPINA5, VEGFC, SPOCK1, ME1, KLK6, CLCNKB, ECM2, GALNT18, PODN, CTSA, CTSS, DDB1, TXNDC17, ASPRV1, SLITRK1, ADIPOQ, F12, CCL18, LAMA4, EFNB2, FAIM2, SEZ6L, PEPD, FSTL4, ROBO4, FCGR3B, LGALS3BP, NPEPPS, CTSO, MRC1, COL11A1, DCN, HP, PCDHGC5, PCDHGC3, FAH, ACP6, GFRA2, SOD2, VSIG4, CALR, A2M, VWC2, LGALS3, LRIG2, FCN3, TMEM25, SYT2, SEMA3A, ITIH3, HLA-B, ST6GALNAC5, SORT1, UBC, GASK1A, CSMD2, NHERF1, PLA2G7, GGH, GALNT7, GSTP1, GPM6A, SPINT2, ART3, DDT, MFGE8, B3GAT3, BCHE, CHST15, RTN1, CDH10, APOM, COL1A2, ATP1B2, ATRN, LTBP2, FGFR3, SEMA6C, LILRB4, NEGR1, SLITRK6, GALNT6, PDGFD, GLOD4, POFUT4, CAMK2D, PON1, NTM, FABP5, AGT, PROCR, HBE1, CD84, IGFBP7, EMILIN1, CHGA, KIT, ADGRL3, PCSK2, CHAD, S100A7, FGFR2, GALNT10, AK1, VSTM2A, CD163, OSMR, COCH, GSS, FUCA1, SLITRK2, RNF13, LINGO3, SDC2, CTSL, HIBADH, GSTO1, SMPD1, SLC24A2, PTGDS, TNR, DLD, GGT7, SHISA7, YWHAE, GAA, RNASET2, EPHA10, ITIH1, PRKAR1A, GOLIM4, PAPPA2, CD55, ACE, FLG2, CRYAB, PIGR, FGG, CHID1, CCHCR1, MPZL1, SLITRK4, IGSF8, SELENOF, QDPR, MOG, PCDH9, VWA1, NCAM1, SCN1B, CPN1, KIAA0319, PRDX3, TUBA1C, SIRPA, OAF, SEMA3E, TPP1, PTPRN, SERPINA7, CANT1, ACHE, CHST1, NTRK3, GOLM2, LILRA2, FLNA, BST1, PTPRT, NAGA, SEZ6L2, LRRC4, CBLN1, TOLLIP, AKAP12, PEA15, F13A1, MANEAL, SYT7, F2, DSC1, VIP, REG1A, LCN2, SH3BGRL, MINPP1, XYLT1, FAT1, RNH1, MMP17, MBL2, SCPEP1, HSPG2, NETO1, CELSR2, GDF11, CHST14, ENPP5, FGFR1, FRRS1L, HPR, C1QTNF1, CBLN2, AHSG, PCSK1, SORCS2, PLXNB2, HABP2, CXADR, SNCA, SERPIND1, PLEKHB1, FAM171A1, CD248, SEMA6A, NBL1, SULF2, BCAN, PPP1R1B, COL5A1, CPD, CD14, CHGB, HLA-A, GALNS, TREM2, PSAP, NDRG2, C1RL, LAMB1, NELL1, CRISP3, CD58, ADGRB2, VIT, PCMT1, MASP1, BMP6, CD200, SKP1, CHST6, PTPRN2, CASP14, KRT1, RELT, GSN, LMAN2, EPHA4, MGP, MYH11, LYZ, C8A, DIPK2B, SOD1, CCK, NXPH4, LFNG, EFEMP1, MPZ, SLC39A12, ICAM2, EFNA5, NEO1, EXT1, UBQLN1, SPRN, CDH6, SEMA4C, CAMK2B, CCL14, DPT, RCN2, PLA2G15, HMCN1, PDIA6, VTN, FLRT1, TLN1, MXRA8, NCAN, CHI3L2, ELFN2, PLXNA2, SHH, MYOC, CPXM2, EDN3, DBI, LCP1, WIF1, ST6GAL2, PRKCSH, SERPINA1, PPP5C, UCHL1, SNED1, C5, CALCA, PRDX6, GPC1, SEMA4D, COL5A2, C16orf89, ITGA7, DPP10, GLO1, NPNT, GAPDH, HSP90B1, SEMA3C, PFN2, OMG, MAN2B1, LY6H, SLC38A10, C8B, XXYLT1, HSPA8, FBLN2, CTBS, B4GALNT1, DPP6, ALDOA, IL1RAP, LAMC1, PPT1, MAN2B2, ADAM10, SBSN, CALU, ITIH4, MARCO, PGK1, NQO2, ADAMTS1, PODXL2, UBE2L3, DIPK1C, ACYP1, SELL, LRG1, FAM20B, ENDOD1, EXT2, EMILIN3, GALC, CHRDL1, CLEC11A, BPNT2, FMOD, PON3, S100A9, PCSK1N, AP2B1, AEBP1, PRRT1, SIRPG, CGREF1, SF3A1, COL6A1, GSR, STMN1, APOE, CRB2, PIK3IP1, NPW, GALNT1, SSC5D, TXNDC12, RRBP1, CALB2, GLRX, FCGR2A, ADAM28, ERN1, TAGLN2, WSCD1, PITPNA, CA3, LRRTM2, LRP1, RCN1, CNTN5, FAM234B, PLG, NBR1, VWF, CBLN4, COLEC12, B3GNT9, NECTIN1, COL3A1, HYAL1, CPB1, CHIT1, CLSTN3, HRG, NTNG1, PTPA, THSD4, BTD, CALB1, LCAT, HS6ST1, SORCS3, NELL2, ST13, UNC5D, LGALS1, ENO1, BASP1, HTRA1, FSCN1, NSG1, IGFBP2, LYVE1, DCD, IGF2R, LOC102724971, TXNRD1, VCAM1, ANTXR1, NAXE, GPR37, MARCKSL1, PRDX2, CPB2, FTL, PRG4, EFNA3, NOTCH2, CNTN6, PCDH1, IGFBP4, YWHAG, GFAP, ITM2B, VMO1, CNTFR, SIAE, SCN4B, IGF2, AQP4, GALNT17, F10, TMPRSS5, PRL, MSTN, GPLD1, PDIA3, PAM, RNASE3, LAMP2, DNAJC3, APOA1, STMN3, CD33, NID1, NID2, MAN1C1, SPP1, ASPN, GM2A, CLSTN1, GGT5, PTPRJ, NPTX2, TPI1, CA11, HSPB1, GC, ECRG4, TNFRSF21, NFASC, SERPINC1, MST1, CDH11, TNXB, ANGPTL2, TUBB4B, VSTM2B, IL31RA, AGRN, MAG, PPP3CA, MASP2, CSPG4, EFCAB14, OLFML3, CTSF, NUCB2, RARRES2, PREP, CEL, C1QL3, TMEM132D, CFL2, PGM1, PIP, NSF, ADA2, MCAM, CETP, SELENBP1, AMBP, EPHB6, ANGPTL7, GAP43, S100B, SPARC, LAMC3, ELN, MGAT5, ST6GALNAC1, HGFAC, GOLM1, CDH22, APOL1, CAMK2A, PLOD1, GLG1, PCP4, FBLN7, CTSB, CILP, CTSZ, OLFM1, PCSK9, WDR1, CTSH, GOT1, SPON1, C4A, F13B, PRSS1, PROC, EDIL3, CDH9, SERPINA6, BDNF, FCGBP, CNTNAP5, ADAMTS2, LAMP1, PEBP4, GPNMB, C1R, C1GALT1, DSG2, TGFBR3, C1QA, SLITRK3, SIL1, ANXA2, PEBP1, MOXD1, NUDT5, TPP2, HEXA, NRN1, MAN1B1, APOA2, RNASE1, MMP2, ADM, FSTL1, CST6, TPBG, CDH8, SLC39A10, SEMA4B, LTBP1, NPTXR, PLXDC2, KRT5, RGMB, DCC, HDHD2, AFM, EXTL3, BMP7, GALNT13, INAFM2, KRT77, NDRG1, FBLN1, GPR37L1, CFH, MYDGF, CEMIP, BLMH, TXN, SAA4, KREMEN1, ATP1A3, DSTN, LINGO1, CALY, F5, P4HB, NRP1, NME3, LAMA5, HSPA5, PGAM1, SCRG1, MANBA, MT3, CD9, VCL, ENO2, DGCR2, ASAH1, PRDX1, RDX, CANX, COL4A2, SHISA9, IGFBP6, COL6A3, COTL1, CD59, SELENOP, CPXM1, STC2, PRKAR1B, JAML, VNN1, CXCL16, POSTN, RFNG, KIAA0319L, PENK, ADAM23, CNTNAP2, TPM1, TOR1B, MANEA, RBP3, AMY2B, TCN2, ABHD14A, NPC2, IGFBP5, C1GALT1C1, PKM, CRYM, ADGRG1, DDAH2, C1QTNF4, COL4A1, CHST10, COL1A1, CKB, FHAD1, PTPRF, APOF, MCFD2, GRN, WBP2, PDYN, HAPLN1, APLP2, SCN3B, PKDCC, TALDO1, FGL2, LAMP5, PRSS3, YWHAQ, H6PD, CFD, CNTN3, COMP, PRCP, TLL1, TYRO3, CA4, SUSD5, CYCS, FKBP1A, CADM3, SPOCK3, LTF, SPRING1, SERPING1, ADGRG6, LY96, H4C1, TRHDE, GDI1, FAM3C, TGFBR2, MDGA1, QPCTL, APOB, GNAS, SELENOW, OGN, NPTX1, SIGLEC14, CRHBP, MAMDC2, FOLR2, METRN, GANAB, PCDH12, GREM1, APOA4, DSC3, BCAM, NLGN2, EFNB1, APOC3, NCSTN, LRRC4B, CST3, LDHA, SRPX, YWHAZ, DBH, NTRK2, CNTN1, EFNA1, PCDHAC2, CAMK2G, APCS, PLCH1, CADM1, CLMP, SELENOM, ITIH5, LAMTOR5, PCDH10, AZGP1, FDPS, COL12A1, TWSG1, VASN, SEMA3G, ST8SIA5, ACP2, PITHD1, ST8SIA3, OLFML2A, LDHB, SPON2, RAB4A, PSMB1, SORCS1, RBP4, RTN4RL2, PTPRD, C1orf56, MATN2, HSP90AA1, SDF4, DMKN, ADGRL1, MXRA7, APP, ITPR2, HEPH, B4GAT1, SERPINB1, B3GALNT1, FLNC, ANXA6, PDGFRB, MAN2A1, CACNA2D3, AXL, SGSM3, THAP4, ALB, MGAT1, HSPE1, NECTIN2, NLGN1, RNASE2, B3GNT2, SERPINF2, LAMB2, IL18BP, PCDH19, FKBP4, CLIC4, EFNB3, PGRMC1, CD99L2, COL18A1, L1CAM, C3AR1, PDGFB, SST, FABP3, ATP1A1, ACYP2, COL14A1, LRP1B, C1S, CKM, CHST12, NRXN1, NECTIN3, HYOU1, PDCD5, LTA4H, CFI, FGFBP2, IGLON5, FLG, PPIB, ECM1, TRIL, PCDH17, HEXB, CLU, SMPDL3B, ATP1B1, TMEM132E, LAIR2, CRTAC1, CSTB, KRT16, METRNL, PLD3, S100A4, MGRN1, PLS3, MIA3, IGSF1, CD99, CHRD, PMFBP1, RTBDN, COL16A1, NEU1, SPOCK2, PTPRR, NCAM2, PAFAH1B2, PAMR1, ERBB3, MMRN2, SEMA7A, FTH1, KNG1, ST3GAL6, CSPG5, SERPINA3, FN1, LMAN1, GJA1, CSF1, C6, TPM4, ANG, KRT14, GASK1B, PLXNB1, HRNR, ARMH4, GALNT2, IGLL5, SCG3, ALKBH6, HAPLN2, CADM4, ROBO1, PRELP, GLDN, PRP4K, FBN1, DPP7, PLTP, COL6A2, SCGB1A1, SYT1, AOC3, CYRIB, ERP44, MFAP4, S100A13, SORL1, APLP1, TMEM132B, PNP, PCOLCE, CDH20, IGSF21, HPX, ISLR, KRT10, FAM20A, MET, GNPTG, LRTM2, CRP, LAMB4, C7, PRNP, PMCH, LGMN, C2, FAM3A, DNER, CDH4, UBE2N, PROZ, FJX1, CLEC3B, ADAMDEC1, NLGN3, CSF2RA, VWA7, SEZ6, COL15A1, SRSF7, CLSTN2, CD44, PBXIP1, FSTL5, BGN, ITIH2, SLC1A2, KRT6A, LOXL1, FAM20C, ATP6AP2, CFHR1, PDGFA, CNTNAP4, CADM2, GAS6, CDH18, PSMA6, SOD3, SHISA6, CDH1, C8G, ALCAM, SLC3A2, TENM1, VCAN, CSF1R, B4GALT3, MB, STAB1, DSG1, ORM1, STX12, PCDH7, ENPP4, NRCAM, SRGN, AJAP1, WFDC1, HBG2, IDS, NUCB1, ADAM17, MESD, OMD, SLC39A6, GPR158, CPLX1, POMGNT1, F9, APOD, FCGR3A, KRT2, HEG1, NAGLU, HLA-C, PCDH8, SNCG, PROS1, SERPINA4, A1BG
Column: MSB-16-e9356-s008.xlsx-MSB-19-9356_Dataset_EV6-PG_Genes_gene_names; MSB-16-e9356-s005.xlsx-MSB-19-9356_Dataset_EV3-PG_Genes_gene_names; MSB-16-e9356-s006.xlsx-MSB-19-9356_Dataset_EV4-PG_Genes_gene_names
Caption: protein–protein comparisons highlighted eight main clusters of proteins which follow common functions or themes (**Dataset EV6**)  Dataset EV6  Click here for additional data file

Genes (35): SPP1, CKB, LDHB, GSR, PARK7, VASN, PPIA, GOT2, CHI3L1, ENOPH1, SOD1, YWHAZ, MIF, IMPA1, FKBP1A, MAN2A2, VAPA, GPI, CAMK2B, STMN1, CRYM, PGK1, HPRT1, CFI, YWHAG, PLD3, MAPT, ALDOA, SOD3, SOD2, ENO2, ALDOC, LDHA, FABP3, FETUB
Column: MSB-16-e9356-s009.xlsx-MSB-19-9356_Dataset_EV7-Unnamed_0; MSB-16-e9356-s009.xlsx-MSB-19-9356_Dataset_EV7-Unnamed_27
Caption: CSF abundance of all 40 proteins still significantly depends on AD status (Fig EV3C, **Dataset EV7**)  Dataset EV7  Click here for additional data file

Genes (1172): TMEM132C, CHST1, MEGF8, BLMH, IGF2R, METRN, C3AR1, F13A1, NEO1, MAN2B1, AARS1, SORCS1, HBA1, NICOL1, HEPH, AGT, MIF, ADAMTS4, SERPINF2, AGRN, VWF, MELTF, RELN, NUCB2, TPP2, SLITRK2, ORM1, B3GNT2, SLITRK5, H4C1, LCN2, GALNT18, ISLR2, ST6GALNAC1, MPZ, LTBP2, CLN5, BPNT2, TGOLN2, DSG2, GDF11, GALNT17, VWC2, NCAM2, COMP, TCN2, ERAP1, CHI3L2, ICOSLG, THBS4, SERPIND1, MB, HMCN1, ATP1A2, SRSF7, CP, AXL, TLL1, GALNT13, PCSK1, AOC3, SLITRK3, LRG1, C1QC, PFN2, TMED4, ADGRB3, SLC24A2, APOA4, C1orf56, MXRA8, RPL7, CAMK2A, GGH, LMLN, TLN1, SELENOS, SHISA9, VSTM2A, OSMR, PEBP1, PPIB, OPCML, GALNT10, DNER, DLD, GCHFR, ANG, TRHDE, STAB1, AEBP1, CNTN5, SUMF2, MAN1A2, EFNB1, TAC1, ESD, MGAT5, IL18BP, ARSA, GDI1, CSTB, NRP2, FJX1, PTPRR, PLOD3, DDR1, KRT10, CD44, P4HB, KRT9, MANSC1, SMOC1, QPCT, C16orf89, COL6A3, KRT5, CBLN1, CEMIP, TNR, C11orf87, CA11, PLCH1, CLCNKB, CFI, PTPA, GOT2, SH3BGRL, COL1A2, PCDH10, COL6A1, ARHGDIA, UGGT1, NOTCH2, ANGPTL7, CCDC126, FAM20A, MT3, LDHB, APOA1, TAGLN, HABP2, C1GALT1, SEMA3E, IGLON5, WSCD1, ENO2, CDH10, TPT1, SELL, PRELP, MRC1, CD58, CTSD, SYNE3, XXYLT1, HSPA13, NFASC, SHISA6, NCAN, PSAT1, ECM2, LRP1, IL6ST, ACAT2, CD84, CCER2, SKP1, PRSS1, EPHA7, FSTL4, TRIL, EEF1G, FSTL5, STMN1, SLITRK4, CD163, PRG4, ACP2, CPQ, ASAH1, KIAA1549L, SSC5D, PCDHGC4, C9, PPP5C, ICAM1, WFDC1, GSN, TNFRSF21, CHST10, EXTL2, FAH, PRSS3, APLP1, SYT7, CRYM, EPHB6, FBLN7, LMAN2, FCGR3A, FN1, KLK11, CADM1, KRT82, SELENOP, GSR, LTF, CSF1, PZP, PTPRK, F12, PRCP, CA10, RARRES2, FGFBP2, CNTN1, NLGN2, LAMA2, DCN, FGB, SIL1, PTPRM, C1QTNF5, ST6GALNAC5, CAT, FGL2, KIAA0319L, SERPINA7, APOD, ESAM, ANPEP, PARK7, COLEC12, NOTCH1, TMEM132E, IL31RA, SCG3, HSPB1, PLA2G7, HPR, FANCM, CAMK2B, APOM, GASK1B, LUM, CANT1, C4B, ITIH2, ERN1, NPY, ROBO1, CCT2, SEMA4C, LRRTM2, NDRG2, POFUT4, ICAM2, NDRG3, CNTN4, GALNT6, GAS6, HLA-A, PPT1, F10, CD59, PRKCSH, LTBP1, COL3A1, S100A7, PRDX6, CHGB, FAM171A1, SERPING1, THBS1, NXPH1, ADIPOQ, PLXNA2, FBLN5, GPLD1, PGM1, ENPP6, INAFM2, PDIA3, PLXNB1, FRRS1L, SORL1, VASN, PLA2G15, GSTP1, B2M, C4BPA, TENM1, HGFAC, TMEM130, PLXDC1, PCDHGC5, IGLL5, SERPINE1, APOE, ANGPTL2, CCL18, PCDH7, FGFR2, BCHE, CFHR1, SLC39A12, MANEAL, ACYP1, CCL14, PRNP, B4GALT2, LSR, FAIM2, RTN4R, PPIA, CD200, ALDOA, PEA15, RCN1, CTSC, FCGR2A, AMY2A, NPTX1, PVALB, UNC5C, DSC3, ITIH3, SLC3A2, SLC39A6, PCDH9, CTBS, MMP14, APP, MAN2B2, AP2B1, COL21A1, CFL2, DPP10, NRN1, CASP14, FUCA1, B4GAT1, LINGO3, PTPRJ, ANXA5, MAG, PLG, GFRA1, C4A, MFGE8, MAN1A1, MMRN2, ABHD14A, CDH6, SCN1B, KRT6A, PGLYRP2, ADGRL3, SST, ENDOD1, LRP1B, F2, ANTXR1, HYOU1, EMILIN3, PLEKHB1, CD99L2, LOC102724971, KRT2, IGFALS, CDH9, TMEM25, OMG, ATP6AP1, APOH, SERPINA10, TYRO3, FAM174A, CGREF1, PEPD, SPRING1, FHAD1, GDA, PDGFRB, CDH22, LYZ, SNCG, KRT77, TXNDC15, GAA, LMAN1, UBL3, GNAS, HIBADH, CHST3, NRXN3, AQP4, CPXM2, PTPRN, SHBG, YWHAZ, MANEA, CTSL, CACNA2D3, CNTN6, NELL1, SEZ6L2, KREMEN1, METRNL, CDH11, GLRX, COL4A2, C8B, MAPT, ECRG4, CLSTN1, TPI1, APOB, ASPH, SEMA6C, CYRIB, CLEC3B, NSF, COL1A1, PAPPA2, EFNA5, ATP1A1, F11, PCDH8, GGT7, SOD2, ADM, SCRG1, PROS1, ADAM17, C1GALT1C1, CBR1, ITIH1, ECM1, APOA2, SEMA6B, CXCL16, BCAM, MCFD2, MYDGF, DDB1, ADGRG6, L1CAM, C2, CALB1, SLITRK1, PTPRC, ITGA7, CNTNAP4, TKT, EFNB3, APLP2, SHH, PBXIP1, PSMB3, BTD, PTPRN2, CELSR2, BASP1, PLXNA3, CSMD2, SERPINI1, DCC, LAMB2, COL18A1, A2M, ROBO4, EDN3, CPVL, TMEM132A, CBLN2, SPON2, MRC2, NELL2, SMPDL3A, YWHAE, SPARCL1, S100A9, SORCS2, PCDH12, HRG, HDHD2, QSOX2, CTSO, B4GALT1, CD276, HPRT1, B4GALNT1, CCHCR1, RNF13, NIF3L1, LRRC4, SERPINA4, NRP1, IGSF1, PEBP4, LAMC1, NPPC, PTPRF, CADM3, DAG1, JAM3, F13B, OAF, COL2A1, AGA, SCUBE2, VIM, C1R, LTBP4, OLA1, HSP90AA1, ROBO2, SERPINA5, DDAH1, OMD, LRTM2, IGFBP7, FBLN1, CPXM1, TOR1B, FLNC, PRRT3, SEC23IP, NRCAM, TGFBR3, SDC2, TBCA, RFNG, RNASE6, PRP4K, SCN3B, COL15A1, EPHA10, SF3A1, ADAMTS2, IGFBP6, MASP2, MGAT1, PTPRG, LAIR1, HS6ST3, AMY2B, CACHD1, OLFML2A, CALB2, PODN, UNC5D, SPRN, PA2G4, MAN1B1, C5, ALCAM, PALM, SAA4, AFM, UBE2L3, CPLX2, CUTA, MFAP4, SAA1, GPNMB, NLGN1, GALNT7, ENPP5, PDGFB, PENK, SGCE, EFCAB14, LINGO1, CD248, EPDR1, MAN2A2, ST6GAL2, GPC1, GABARAPL2, FOLR2, TXNDC17, SDF4, DGCR2, PTPRD, FTL, IGFBP4, SEMA3C, NAGLU, PDIA4, COL6A2, NBL1, LAMP5, AMBP, CDH7, CD14, FABP3, QSOX1, YWHAB, TIE1, HP, FMOD, SEMA7A, CALCA, DSC1, C6, PRRT1, CHST15, PLS3, MAN1C1, GOT1, OLFM1, PCDHGC3, NECTIN1, SIRPB1, PIK3IP1, CA1, PI16, ALDH1A1, PAPLN, APMAP, CNTN3, EFNA3, FBN1, DMKN, CTSS, RNASE1, CPE, BID, C1RL, RTN4RL2, CLSTN3, LAMB4, LRIG2, PMFBP1, LCP1, C1QB, PITHD1, LAMP2, COL12A1, NXPH3, GLO1, ARMH4, CRHBP, GALNT1, PFN1, ITPR2, KRT14, SERPINA1, CFHR3, SERPINA3, CTSF, ISLR, QDPR, NID2, NAXE, GLOD4, CALY, RIMS2, LILRB4, EFNA1, SERPINF1, GPI, TPM2, NXPH4, ALB, SNED1, JCHAIN, PLXNA1, ADAMDEC1, TTR, APOC3, NTRK2, MGAT2, CSF1R, ADA2, CALU, CORO1A, VCAM1, CBLN4, KLKB1, PTGDS, SEZ6, DKK3, NTRK3, GRB2, FRZB, PLTP, GNPTG, GPR37, SOD3, CPN1, GSS, CDH2, FGFR1, CHIT1, NENF, HEG1, CA4, SIAE, CPB1, HBE1, MIA3, ST8SIA5, CKB, TIMP1, MSLN, FCGR3B, HSPG2, NID1, ADAMTS1, ENPP2, VAPA, VGF, TOLLIP, HSPA5, CHST7, LYSMD3, ITIH4, FGG, ITIH5, B3GALNT1, C1S, MAMDC2, CALR, OTUB1, CHST6, PSMB1, WBP2, EGFR, PCDH17, FAT1, CLU, CAMK2G, MDH1, C1QTNF4, MSN, ST8SIA3, GLG1, COL5A2, SMPD1, NRXN2, FAT2, PLXNB2, IDS, TNC, NDST1, SMPDL3B, ACSBG2, GM2A, NTM, OLFML3, SORT1, LBP, NTS, TMEM59L, PIP, DIPK1C, NDRG1, MMP2, VWA1, NEGR1, SEMA3B, SBSN, CCK, SERPINB6, CST3, HEXB, MSTN, MINPP1, ITM2B, EPHA4, FLNA, MATN2, RBP4, FBLN2, IDH1, SLC39A10, C8A, SOD1, NLGN3, PGAM1, CNDP1, PCSK2, HRNR, CLMP, LAMA5, IGFBP2, MGP, ATRN, PRDX2, WFIKKN2, PLOD1, F5, CRTAC1, ADAM10, DCD, DSC2, NPEPPS, MERTK, GPR37L1, SERPINA6, BKGD, CNTN2, EFNB2, SYT1, PDIA6, KIT, SIRPA, ADAM9, ADAM28, IGFBP3, BDNF, YWHAG, NPTX2, PTPRS, ACTBL2, SEMA6D, GPR158, LAMA4, PON1, XYLT1, FSTL1, NSG1, GANAB, NRGN, MCAM, ICAM5, RGMB, STC2, SCG5, TGFBI, IL1RAP, KLK6, FLRT1, KNG1, TALDO1, PIGR, CDH8, MARCO, TPP1, CPN2, FGFR3, CADM4, SULF2, FAM20B, POSTN, LY96, CSPG4, ACYP2, CD109, RPL12, NCAM1, PCSK9, CREG1, HLA-C, STX12, PCDH1, THOP1, JAML, CHGA, NUCB1, RTN4RL1, THY1, CBLN3, REG1A, CHRD, NTNG1, LAYN, ARSG, SPINT2, SEZ6L, C1QL3, LSAMP, CTSZ, B4GALT3, VWA7, PON3, VSIG4, LRRC4B, MMP17, FGA, FUT8, FABP5, LAMB1, CRISP3, SLC38A10, SPP1, CHAD, GPR180, NEU1, C7, ME1, GALC, CD55, CHID1, LY6H, RNASE2, SYT11, LDLR, HLA-DRB1, GALNT16, PROC, CLEC11A, SORCS3, NECTIN2, PCSK1N, LGALS3, ACAN, S100B, JAM2, ADAM22, SLC1A2, CRP, PMCH, LAMC3, HSPA8, LDHA, PGK1, SELENOM, LFNG, RCN2, SPOCK3, CSPG5, ART3, UBQLN1, LCAT, SCRN1, CHI3L1, CHL1, CDH13, AJAP1, PLD4, NRXN1, SCG2, APCS, PREP, RBP3, SIRPG, DPP6, OSCAR, BACE1, GGT5, CSF2RA, BCAN, HEXA, ADGRB2, AHSG, GAPDH, VIP, EFEMP1, MYOC, SERPINC1, MYH11, PRKAR1A, LGMN, CACNA2D2, IGFBP5, TMEM132B, LGALS1, CHST12, GPX3, EXT2, NPTXR, NME1, CDH18, NDRG4, PLD3, PDGFA, ENPP4, RNASET2, THBS2, CST6, GALNS, CFD, LGALS3BP, MARCKS, CNTNAP2, ADGRL1, LYVE1, KRT1, UBC, HSP90B1, TWSG1, GFRA2, SPON1, C1QTNF1, MANBA, PCDHAC2, SEMA4D, FCN3, CA14, LTA4H, MXRA7, A1BG, FUCA2, RGMA, GSTO1, ENO1, ALKBH6, GOLM1, A4GALT, FKBP4, MBP, ADAM11, S100A8, MST1, HAPLN2, ELFN2, SEMA4B, CPD, CANX, FLG, HPX, C1QA, AZGP1, PROCR, COL5A1, IMPA1, OGN, TF, KRT16, GOLIM4, CARTPT, FCGBP, FAM20C, DBH, COL14A1, CTSA, DTD1, TPBG, HYAL1, FTH1, ACE, FAM3C, EBI3, MET, NUTF2, F9, EMILIN1, TXN, TFRC, RAN, PODXL2, CFH, SH3BGRL3, TNXB, SGSM3, TREM2, BGN, MAN2A1, ZP2, PROZ, CYCS, PTPRZ1, CD99, KIAA0319, CNTFR, PRDX3, COTL1, PRDX1, SEMA6A, ALDOC, DBI, ARHGAP36, CADM2, FIS1, HAPLN4, NPDC1, ENG, DNASE2, SEMA3G, H6PD, IGSF8, HBB, PLXDC2, GRIA4, CPB2, PKM, FSCN1, PSAP, IGF2, DDAH2, ADAMTS8, NUDT5, TXNDC5, EXTL1, IGSF21, LILRA2, VNN1, PCMT1, PIANP, ADAM15, APOC1, GAP43, COL16A1, GDI2, VCAN, PCOLCE, LAMP1, MMRN1, CHRDL1, SPOCK2, ATP6AP2, CLSTN2, CDH15, CDH4, TXNDC12, MASP1, HEPACAM, TIMP2, SHISA7, TIMP4, TMEM132D, SIGLEC14, GC, NPC2, DPP7, VTN, MOG, CHST14, ORM2, VCL, HSP90AB1, CNTNAP5, MLEC, SPARC, FETUB, GALNT2, PVR, POMGNT1, SPOCK1, BMP7, DPT, CDH5, PAM, GLDN, RNASE4, HSPD1, SERPINE2, NCSTN, CLIC4, C8G, PPIC, VIT, APOL1, HTRA1, TAC3, VSTM2B, PRL, NOTCH3, CETP, GJA1, NPNT, B3GNT9, CTSH, SUSD5, SELENBP1, CACNA2D1, GLB1, S100A13, RELT, COCH, CTSB, HS6ST1, C3, CTHRC1, LRP11, EFEMP2, KRT6B
Column: MSB-16-e9356-s007.xlsx-MSB-19-9356_Dataset_EV5-PG_Genes_gene_names
Caption: 1,000 proteins having inter‐assay CVs below 20% (Fig EV2A and B, Datasets EV4 and **EV5**)  Dataset EV5  Click here for additional data file

Genes (1353): SEMA4B, ROBO2, CACNA2D3, ESAM, CA1, HBB, TUBA1C, FABP1, STIP1, THBS1, PLA2G15, IGFBP2, WBP2, C4BPA, NRXN1, LRTM2, B3GNT9, XYLT1, SECTM1, NLGN1, HIBADH, WFDC1, VNN1, HPR, TIMP1, CPVL, F5, KRT6B, RNASET2, MGAT3, LAMB1, TRHDE, STC2, MOXD1, PDGFB, TXNDC12, CTSA, APOE, GJA1, ADAM17, FSCN1, SIRPB1, NTNG1, COL16A1, SERPINA5, SEMA3G, RCN1, PTPRT, CFH, B4GALNT1, DPT, CA2, NBL1, ACTA2, CFL1, ABI3BP, PMCH, PSMA1, ERN1, HGFAC, TNR, CPB2, SERPINA4, CLUL1, FGL2, PTPRZ1, SMPD1, RGMB, SEZ6L, PCDH7, CTSZ, MAG, QSOX1, APOC1, FRZB, CCER2, NDRG2, CAMK2D, PSAT1, SPRING1, FGFR1, CNTN1, DDAH1, FBLN2, MANEAL, DDX21, GNAS, ATRN, B3GNT2, OMG, CDH10, ROBO4, GLB1, ROBO1, POSTN, SOD2, FAT2, PSMA3, KIT, MET, ERP44, CBLN3, VAPA, DDR1, SNCG, OMD, VMO1, CILP2, C1RL, TMEM132C, PLXDC2, SELENOS, PIP, HBE1, RPSA, NDST1, SST, AEBP1, GLO1, DIPK2B, HSPG2, C5, CRP, JAM3, NAXE, CACNA2D2, GAS6, FSTL5, COL6A2, PLXNB1, SYT11, TREM2, PKDCC, NCAM1, IL6ST, SORCS1, BST1, SRPX, ARMH4, DMBT1, HAPLN1, NOTCH2, FSTL4, VCL, NRCAM, C16orf89, NDRG4, SIGLEC14, PLTP, ADGRL1, OAF, PRNP, LNPEP, ERBB4, DPP6, IGF2, MASP1, CPB1, ITIH2, AXL, PCDHAC2, NAGLU, PCSK9, PKM, INAFM2, NECTIN2, ITM2C, HDHD2, FCGR3B, SFTPB, GSTO1, ACE, GAP43, CHST12, ARG1, ELFN2, SCPEP1, ART3, S100B, SSC5D, S100A13, ADGRB2, SERPIND1, PDXP, IL18BP, HAPLN2, SYT7, CRISP3, SKP1, PLEKHB1, HSP90AA1, CTSD, MMP2, POFUT4, NECTIN1, KLK11, DCN, LILRA2, EFCAB14, APOD, BCHE, SBSN, PCSK7, SNCA, IGF2R, PCDHGC3, HLA-A, SEMA4C, LAMP5, CHID1, ADGRB3, MLEC, GSN, PRP4K, FCN3, PPP3CA, TGOLN2, CRYM, DSC3, NHERF1, SLITRK3, SPON2, MASP2, SHISA7, MB, SERPINB6, IGLON5, ENPP4, NLGN2, GDI2, TAGLN, ABHD14B, CPN1, RELT, PRSS3, HAGH, CHAD, CASP14, TGFBR3, TF, NTRK2, CGREF1, ADAMTS2, GGT7, SRGN, SPOCK3, B3GNT8, RCN2, LRP11, ESM1, TMED4, HMCN1, NXPH1, EIF5A, ALCAM, GDA, TLN1, FAH, PSMB1, MCFD2, PRSS1, AGA, MAP1LC3A, PODXL2, SELENBP1, SMOC1, GPR180, HSPB1, MXRA8, CPD, HSPD1, CSMD2, HEXB, LAMP2, CEMIP, PPBP, PRELP, GRIA2, LRP1, MGAT1, GALNT7, GPM6A, CTSO, PNP, HSP90AB1, KDR, UNC5D, C8A, C1QC, CARTPT, ACHE, MAN1C1, VCAN, GPI, LGALS1, LRG1, CPXM1, BTD, SEMA3B, TLL1, PSMB3, TMEM130, SPP1, NTRK3, CANX, APOA4, METRNL, CELSR2, LINGO3, C4B, LRP1B, CHST10, PDGFD, CHST1, BASP1, GSR, HRG, PODN, CALB1, PRCP, LYVE1, CSPG5, CSPG4, PBXIP1, CDH18, MYDGF, FGG, NRXN3, KRT6A, CLU, ITIH3, PTPRM, TPT1, EFEMP2, FN1, MAN1B1, IL31RA, ALB, LAMA2, CADM1, C9, DGCR2, ADGRL3, SGSH, QPCTL, PLXNB2, HK1, CFD, CALR, PTMS, DAG1, EFNB2, PTPRK, CDH13, TRIL, L1CAM, WIF1, SCUBE2, PRDX2, LAMC3, IGFBP7, PPP1R7, TNFRSF21, MRC1, GALNT1, MIA3, DMKN, MST1, ADIPOQ, C1QB, COCH, DPP7, C1QTNF5, THOP1, PZP, LAMB2, HSP90B1, NECTIN3, PIGR, FHAD1, NPY, CDH9, ADM, RAN, MANEA, RTN4RL2, PTGDS, RELN, C7, NOTCH3, CSTB, PFN1, ACP2, ARSA, GPNMB, LRIG2, B4GALT2, CACHD1, DSTN, AJAP1, PGK1, VWC2, PCMT1, LYZ, CSF1R, VASN, FGFR2, PDIA4, FKBP1A, HPX, OLFML3, PRDX3, SERPINA1, SELENOM, CD163, RBP3, NCAM2, CD84, SCN4B, ANPEP, MAMDC2, RNASE6, SEMA6B, SAA1, EDIL3, APOL1, CSF2RA, CFL2, SERPINB1, GCHFR, DSC1, PCDH9, TOLLIP, SERPINA10, PGM1, TRH, ATP6AP2, APOF, FABP5, GC, PDIA3, CLIC4, CHL1, VWA7, LBP, ACP1, COL15A1, BPNT2, PCDH8, HYAL1, GRN, ICAM2, YWHAH, ITIH5, MDGA1, FAM3C, DNAJC3, SORL1, SNED1, CETP, MT3, C1R, CHI3L2, PLOD3, CAMK2B, SRSF7, OGN, FLG, SPOCK2, VEGFC, NRP2, ZP2, SPTB, TPM1, NPTX2, HBA1, DPYSL2, FGFBP2, KIAA0319, SEZ6, ITGA7, CD55, GRB2, SCG2, ST8SIA5, DDAH2, FTL, ARHGAP36, LSR, RNH1, HLA-C, PGAM1, SELENOW, PRKCSH, EFNA5, RAB4A, VIM, TWSG1, RRBP1, CDH8, PROZ, S100A4, ADAMTS8, VSTM2A, PPIC, GALNT2, BMP1, WFIKKN2, TXN, NETO2, MAN2A2, STAB1, F9, LAMC1, CPN2, DNASE2, F13B, SEZ6L2, SLC4A1, COL4A1, YWHAZ, B4GALT1, FLG2, SORT1, RTBDN, TPP2, NME1, COL6A1, IDS, PROC, CNTN3, AMY2A, C3AR1, WSCD1, MMRN1, DIPK1C, FREM2, C8G, CSF1, SEMA6A, CBLN1, DDT, H6PD, RGMA, BCAN, NEFL, LRRC4, VWF, DSC2, SERPINA6, GBA1, NSG1, SLITRK1, EPHA7, CD58, FAT1, ADAMTS4, LTBP4, RBP4, CLSTN1, TENM1, PLA2G7, LY6H, B3GAT3, LAMA5, SCGB1A1, EMILIN1, ALAD, CLSTN3, TMEM132B, FLNC, MELTF, CST6, LGALS3BP, ICAM1, SDF4, ISLR, EGFR, EFNA3, PTPRN2, SERPING1, EPHB6, RMDN3, IGLL5, MAN1A2, SIRPG, NID1, STMN1, OLFML2A, KIAA1549L, TMPRSS5, FBLN5, COL11A1, THSD4, LCP1, CADM4, ISLR2, NBR1, SERPINF1, NEGR1, PCOLCE, CDH22, NDRG3, SCG3, CNTNAP4, ITIH4, MGAT5, CD109, FLNA, VIP, MARCKS, KRT9, ENPP2, B3GALNT1, PRL, ENOPH1, CHI3L1, ORM2, CEND1, PDCD5, FANCM, COL3A1, BPGM, UBE2N, MGAT2, ANXA5, SLITRK2, TMEM132D, LIPA, PGRMC1, PMFBP1, SERPINC1, QPCT, CAPG, GALNS, MERTK, C3, IGFALS, SPINT2, MGRN1, CTSH, AZGP1, ALDOA, GANAB, HABP2, ATP1B1, ATP1A1, TFRC, PPIB, TMEM132A, SORCS3, RNASE2, MBP, GOLIM4, CA10, TPBG, SYT2, C11orf87, SUSD5, NELL2, COL5A1, PREP, CD248, MMP14, SIL1, COL12A1, CP, ANGPTL1, CTBS, C1QTNF4, PCDH12, GALNT10, CPLX2, MAN1A1, BDNF, CD200, APOB, FKBP4, CA3, ENO2, PLG, RDX, SLITRK5, YWHAE, ANG, NPNT, CCL14, CD99L2, RARRES2, CDH6, EXTL2, CUTA, ENO1, HEG1, IGSF8, SYNE3, COL14A1, HYOU1, PTPRS, EFNB3, VIT, PCSK2, CILP, NDRG1, CHST14, GPLD1, UBC, C1S, ADAM23, FAM171A1, KLK6, TAC3, NQO2, PSMA6, ANTXR1, BMP6, RFNG, GPR37, KLKB1, EPHA10, ATP1B2, LAIR2, LMAN2, ITM2B, KRT14, SERPINA3, SPARCL1, THAP4, FJX1, IMPA1, CLCNKB, RNASE4, NTM, EFEMP1, CEL, FMOD, HBD, KRT2, ESD, DPP10, PLXNA1, PLD4, COMP, PAMR1, ADAMTS1, ECM1, MDH1, IGSF1, PLS3, CNTNAP5, BRINP2, NPDC1, ADAM11, PTPRF, ADAM22, ICOSLG, KRT16, NICOL1, SH3BGRL3, PON3, FRRS1L, PDGFRB, SGSM3, OSCAR, OLFM1, CBLN4, F10, MESD, PPP5C, HS6ST1, GREM1, PPP1R1B, LOC102724971, A2M, SLC24A2, CFAP91, ASPH, PRRT1, PVALB, NCAN, S100A9, S100A8, AMPH, PEPD, IGFBP5, ACTBL2, NIF3L1, LTF, LY96, UBQLN1, CALCA, CKM, UBE2L3, VTN, SLITRK6, SLC39A10, FDPS, TPM4, ITPR2, EMILIN3, SLC2A1, CFHR3, ERAP1, S100A1, MARCKSL1, TOR1B, ARSG, CPQ, SEMA3E, MDH2, SERPINE1, VWA1, CLMP, RTN4R, XXYLT1, ADGRG1, MMRN2, PIK3IP1, EDN3, CORO1A, PROS1, APCS, KRT5, LGALS3, C1QA, PRKAR1A, FAM20C, ENTPD6, FSTL1, CBLN2, SYT1, APMAP, NPEPPS, CDH11, C1QL1, APOC3, SEMA6D, MBL2, APOM, FGB, ASPN, CTSC, EXT1, SERPINE2, C1QTNF1, CTSF, AMY2B, EPHA4, BGN, CALB2, NRP1, ASPRV1, SERPINI1, RNASE3, GALNT17, HSPA8, APOA1, VSTM2B, THBS4, QDPR, CTSS, PALM, MAN2B2, ADAM15, PARK7, SF3A1, LAMA4, PCDH19, PDYN, LILRB4, PAFAH1B2, B2M, SPRN, LTBP3, PSAP, HEXA, GOLM2, NUCB1, ST8SIA3, COL1A1, STX12, SGCE, NPC2, ADA2, CHGB, SDCBP, FLRT1, SPARC, TXNDC17, NUTF2, MOG, MSTN, PAM, VGF, AOC3, BPIFA1, POMGNT1, ME1, MGP, PLD3, CD9, PGLYRP2, GOT1, NCSTN, LAMB4, SEMA3A, PDIA6, FCGR2A, TMEM25, TTR, F2, PCDHGC5, TPP1, ENPP6, LRRC4B, MYH11, PLCH1, HLA-DRB1, HAPLN4, COL21A1, ELN, MARCO, COLEC12, PPT1, NME3, ADAM9, SLC3A2, BACE1, SELENOF, LAYN, PITHD1, DSG2, ABHD14A, VSIG4, FUCA2, CNDP1, ACP6, TMEM132E, KRT82, NUDT5, CRYAB, C1orf56, HSPA13, ATP6AP1, KIF5A, APLP2, ADAM28, CHRD, PLOD1, CBR1, GSTP1, HTRA1, DCD, ANXA6, IGFBP6, FOLR2, SERPINF2, HRNR, NENF, BMP7, FCGBP, TYRO3, SHBG, PTPRJ, ENDOD1, RIDA, RNF13, DBI, SULF2, FAM174A, GRIA4, TGFBI, AMBP, C4A, ST6GALNAC5, CCT6A, TCN2, AK1, TUBB4B, LOXL1, ST13, HPRT1, CLSTN2, C8B, CA11, GALNT16, CCK, PCDH1, JCHAIN, NSF, CDH1, TNC, GGT5, MAPT, RNASE1, SPON1, CAMK2G, MAN2A1, PLXDC1, NPPC, SLITRK4, IDH1, GASK1A, LINGO1, PI16, GPC1, MSN, FBLN7, JAM2, PFN2, NETO1, COL6A3, GSS, EXTL3, SHH, GDI1, VCAM1, HNRNPA1, CST3, SCG5, EFNB1, SCN3B, ORM1, COTL1, CXCL16, GFRA2, LCN2, GPR158, FTH1, COL1A2, CADM2, LRRTM2, SEMA4D, GLG1, CCL18, HLA-B, KRT10, NFASC, NXPH3, IL1RAP, C1GALT1C1, ITGB1, GLDN, SIAE, NEU1, RTN4RL1, GRP, CCHCR1, CPXM2, GSTM2, SELENOP, FGA, GAPDH, KRT77, YWHAQ, PITPNA, HS6ST3, PTPRD, TUBB2B, DKK3, NEO1, CRB2, PENK, SORCS2, CHGA, NPTXR, SMPDL3B, ANXA2, CXADR, AFM, C2, SLC39A6, USP14, TIMP2, ENPP5, PAPLN, LMLN, LTBP1, COL4A2, CLEC3B, MEGF8, HSPE1, LAMP1, LDHB, PCSK1N, LAMTOR5, CDH2, EXT2, STMN3, MCAM, ACYP1, MATN2, FGFR3, GALC, DTD1, ST3GAL6, CALY, GASK1B, MFAP4, GALNT13, PEBP4, IGFBP4, CPLX1, THBS2, GFRA1, APLP1, GGH, YWHAG, P4HB, NPTX1, SPOCK1, YWHAB, PCSK1, THY1, ADAM10, FAM20B, CADM3, SEC23IP, PPIA, NELL1, NRN1, KLK10, GOLM1, HBG2, COL2A1, PRG4, ANGPTL2, CD44, MRC2, SRPX2, FCGR3A, SEMA3C, FBN1, ST6GALNAC1, CNTN4, ASAH1, LUM, FBLN1, SLC1A2, AGRN, GOT2, CNTN6, SLC39A12, AHSG, F12, LTA4H, SEMA7A, SAA4, MSLN, A1BG, GLRX, PVR, GAA, ALDH1A1, KNG1, QSOX2, GSTT1, DLD, MAN2B1, SH3BGRL, CAT, PDGFA, IGSF21, ACTN1, GALNT18, CNTNAP2, PTN, AP2B1, FUCA1, ZG16, PTPRN, AKAP12, LAIR1, CD59, PON1, C1GALT1, JAML, CALU, CNTFR, CDH4, APOH, MXRA7, OPCML, PROCR, MMP17, CFHR1, SDC2, ALDOC, COL28A1, MINPP1, SELL, PTPRR, DNER, SLC38A10, MYOC, CNTN2, AQP4, CPE, METRN, SHISA6, GPR37L1, TAC1, FAIM2, UNC5C, CNTN5, CANT1, TKT, PCOLCE2, ST6GAL2, LFNG, APP, PCM1, SHISA9, DDB1, PCYOX1, CDH5, MFGE8, PCP4, CTSL, IGFBP3, OSMR, GM2A, CA4, MYH9, C6, NXPH4, CD14, CLEC11A, CRHBP, ATP1A3, PTPA, BLMH, LGMN, BCAM, PAPPA2, SEMA6C, ERBB3, CLN5, CFI, LMAN1, TIE1, FAM234B, CRTAC1, CD33, HEPH, CHST6, CHST15, GDF11, SUMF2, TALDO1, SCN1B, AGT, CHIT1, APOA2, LSAMP, CHST7, WDR1, NID2, TXNRD1, RTN1, B4GALT3, CD99, C1QL3, SAA2, DSG1, KREMEN1, A4GALT, ECM2, DBH, TGFBR2, ITIH1, ANGPTL7, EFNA1, ADIRF, HSPA5, MILR1, ADAMDEC1, KLK7, H4C1, KIAA0319L, REG1A, COL18A1, SERPINA7, PEBP1, DCC, GALNT5, TNXB, CCDC126, PRDX1, ECRG4, MIF, FETUB, TAGLN2, COL5A2, BLVRB, HP, TPI1, MPZ, FAM3A, FAM20A, LCAT, ACAN, GFAP, GPX3, ALKBH6, ADGRG6, PEA15, RPL12, NPW, SIRPA, SOD1, CHRDL1, UCHL1, CAMK2A, B4GAT1, GALNT6, PRRT3, FABP3, KRT1, GNPTG, PCDH10, NUCB2, MANSC1, NAGA, PCDH17, LTBP2, NLGN3, SCRG1, OTUB1, CYRIB, CYCS, PRDX6, PTPRG, EPDR1, PRKAR1B, SOD3, MANBA, ICAM5, CDH20, TPPP3, CDH15, ACYP2, LDHA, GLOD4, CTSB, F13A1, CKB, NRXN2, GNS, CACNA2D1, PLXNA2, MPZL1, S100A7
Column: MSB-16-e9356-s003.xlsx-MSB-19-9356_Dataset_EV1-PG_Genes_gene_names
Caption: On average, we quantified 1,233 proteins per CSF sample (Fig 1B, Datasets **EV1**)  Dataset EV1  Click here for additional data file

Paper: PMC7266499
